Paper: PMC11343840
Gene lists read by software from the paper's tables and supplementary files (Rummagene). Names were converted to human gene symbols, whatever the organism studied; row order is not kept.

Column: 41598_2024_Article_70572.nxml-Table_2-Function_type
Genes (7): F3, F10, F12, F5, F11, F7, F8

Column: 41598_2024_Article_70572.nxml-Table_3-Function; 41598_2024_Article_70572.nxml-Table_4-Function
Genes (10): F8, F9, F11, F3, F5, F2, F7, F12, ATP5PF, F10
